Paper: PMC10189495 (part 4 of 11)
Source: Rummagene, which extracts columns of genes from supplementary tables. Genes are given as human symbols even where the study used another organism, and not in the table's order.

Column: mmc10.xlsx-SYNGAP1_wk4_1-Gene
Caption: S2 and S7, Data S5 and S6, and Tables S4, S5, S6, S7, S8, **S9**  Table S9. Interactor and non-interactor genes in the 19 individual IP and the 9 combined datasets, related to Figure 2
Genes (675): ABLIM1 ACAT1 ACLY ACOT7 ACTB ACTBL2 ACTC1 ACTG1 ACTN4 ACTR1A ACTR2 ACTR3 ADD1 ADD2 AGAP1 AKAP12 ALCAM ALDOA ANK1 ANK2 ANXA2 AP2A1 AP2A2 AP2B1 AP2M1 AP3B1 AP3B2 AP3D1 AP3M1 AP3S1 ARF1 ARGLU1 ARHGDIA ARL8A ARPC1A ARPC2 ARPC3 ARPC4 ASF1A ATF7IP ATP1A3 ATP1B1 ATP2B1 ATP5F1A ATP5F1B ATP5F1C ATP5PO ATP6AP1 ATP6AP2 ATP6V0A1 ATP6V0C ATP6V0D1 ATP6V1A ATP6V1B2 ATP6V1C1 ATP6V1D ATP6V1E1 ATP6V1F ATP6V1G1 ATP6V1G2 ATP6V1H BAIAP2 BANF1 BASP1 BCLAF1 BRSK1 BTBD1 BTBD2 C12orf57 CACNA2D1 CACNA2D2 CALM1 CALML5 CALR CAMK2B CAMK2D CAMK2G CAMKV CAND1 CANX CAPZA1 CAPZA2 CAPZB CASK CASP14 CCT2 CCT3 CCT4 CCT5 CCT6A CCT7 CCT8 CD59 CDC42 CDC5L CDH2 CDK11B CENPV CEP170 CFL1 CHD4 CHERP CHMP1A CHMP2A CHMP3 CHMP4B CHTOP CKAP4 CKB CLASP1 CLASP2 CLTC CMAS CNTFR CNTN1 CNTNAP1 CORO1C CORO2A CORO2B COTL1 CRABP1 CRBN CRIP2 CRMP1 CS CTNNA1 CTNNA2 CTNNB1 CTNND1 CTNND2 CTSD CTTN CYFIP2 CYLD DAPK1 DBN1 DCD DCHS1 DCLK1 DCLK2 DCX DDX23 DDX3X DDX41 DDX56 DHX15 DHX9 DLAT DNAJC9 DNM3 DPYSL2 DPYSL3 DPYSL4 DPYSL5 DSP DSTN DYNC1H1 DYNC1I2 DYNC1LI1 DYNLL2 DYNLT1 ECHS1 EDIL3 EEF1A1 EEF1G EEF2 EFHD2 EFTUD2 EHD1 EIF2S1 EIF2S3 EIF4A3 EIF5A ELAVL2 ELAVL3 ELAVL4 ELOB ELOC ELOF1 EMD ENAH ENO1 ENO2 EPB41 EPB41L3 EPB41L5 EPHA5 ERC1 ERH ERLIN1 ERLIN2 ESD FABP5 FARP1 FASN FGF13 FLG2 FLII FLOT1 FLOT2 FMNL2 FMR1 FSCN1 FTSJ3 FXR1 FXR2 FYN G3BP2 GABARAPL2 GAP43 GAPDH GDI1 GDI2 GFRA1 GFRA2 GGA3 GNA11 GNAI1 GNAI2 GNAI3 GNAO1 GNAQ GNAS GNAZ GNB1 GNB2 GNG2 GNL2 GNL3 GOLGA3 GPC2 GPHN GPRIN1 GRB2 GRIP1 GRN GSTP1 GTF2B GTPBP4 H1-0 H1-10 H1-2 H1-3 H1-5 H2AC25 H2AX H2AZ1 H2BC15 H4C1 HACD3 HK1 HNRNPA0 HNRNPA1 HNRNPA2B1 HNRNPA3 HNRNPC HNRNPD HNRNPDL HNRNPF HNRNPH1 HNRNPH2 HNRNPH3 HNRNPK HNRNPL HNRNPM HNRNPR HNRNPU HP1BP3 HSBP1 HSD17B10 HSP90AA1 HSP90AB1 HSP90B1 HSPA12A HSPA4 HSPA5 HSPA8 HSPA9 HSPB1 HSPD1 HSPE1-MOB4 IDH1 IGF2BP1 IGF2BP2 IGF2BP3 IGFBP5 IGLL5 IGLON5 ILF2 ILF3 INA ISL1 ISL2 JUP KALRN KHDRBS1 KHDRBS3 KIDINS220 KIF2A KIF5C KIRREL3 KPNB1 KPRP KRAS KRT1 KRT10 KRT13 KRT14 KRT16 KRT17 KRT18 KRT2 KRT4 KRT5 KRT6B KRT72 KRT77 KRT8 KRT9 L1CAM LDB1 LDHA LDHB LIN7C LRRC59 LRRFIP2 LSAMP LUC7L2 LY6H MACF1 MAP1A MAP1B MAP1LC3B MAP2 MAP4 MAP6 MAP7 MAP7D1 MAPRE2 MAPRE3 MAPT MARCKS MARK1 MARK2 MATR3 MCTS1 MDGA1 MDH2 MDK MGST3 MPG MPRIP MRPL14 MRPL15 MRPL16 MRPL22 MRPL33 MRPS11 MRPS12 MTCL3 MTX2 MYH10 MYH11 MYH14 MYH9 MYL12B MYL6 MYO18A MYO1B MYO1C MYO5A NAV1 NCAM1 NCOA5 NEFL NEFM NEGR1 NES NIPSNAP1 NME1-NME2 NMT1 NONO NOP16 NSF NTM NTRK2 NUCLEOLIN OXCT1 PABPC1 PABPC4 PAFAH1B3 PAICS PALM PARK7 PARP1 PCBP1 PCBP2 PCDHA7 PCDHB15 PCDHGB2 PCM1 PCMT1 PDHB PELP1 PES1 PFKM PFN1 PFN2 PGAM1 PGD PGK1 PHB1 PHB2 PHF6 PIP4P1 PKM PLCB4 PLCD3 PLD3 PLEC PLEKHA5 PLEKHO1 PLPPR3 PLXNA4 POM121 POTEF PPFIBP1 PPIA PPIG PPP1CA PPP1CB PPP1CC PPP1R9B PPP2CA PPP2R1A PPP2R2A PRCC PRDX1 PRDX2 PRDX3 PRDX5 PRKAR2A PRKAR2B PRKRA PRMT1 PRMT5 PRP4K PRPF19 PRPF40A PRPF6 PRPF8 PRPH PRSS1 PSD PSMC4 PSMD12 PTN PUF60 RAB10 RAB14 RAB1A RAB2A RAB35 RAB4B RAB6B RAB7A RABL6 RAC1 RAI14 RALA RAN RAP1GDS1 RBBP6 RBBP7 RBFA RBM17 RBM25 RBM39 RBMX RFTN1 RHOA RHOC RPL10 RPL10A RPL11 RPL12 RPL13 RPL17 RPL18 RPL21 RPL22 RPL23 RPL23A RPL24 RPL26 RPL27A RPL28 RPL29 RPL31 RPL32 RPL35 RPL36A RPL37A RPL38 RPL4 RPL6 RPL7A RPL8 RPL9 RPLP0 RPLP1 RPLP2 RPS10 RPS11 RPS12 RPS13 RPS14 RPS15 RPS15A RPS16 RPS17 RPS18 RPS19 RPS2 RPS20 RPS23 RPS24 RPS25 RPS26 RPS27A RPS28 RPS29 RPS3 RPS3A RPS4X RPS4Y1 RPS5 RPS6 RPS7 RPS8 RPS9 RPSA2 RRP12 RTN4 RUFY3 RUVBL1 RUVBL2 S100A11 S100A8 S100A9 SAFB SAFB2 SART1 SBSN SCAF1 SCYL2 SDCBP SEC16A SEC24C SEPTIN3 SEPTIN5 SETDB1 SF3A1 SF3A3 SF3B1 SF3B2 SF3B3 SF3B6 SFPQ SFRP1 SFXN3 SLC25A11 SLC25A13 SLC25A3 SLC25A4 SLC25A5 SLC25A6 SLIT1 SLX9 SNCG SNRNP200 SNRNP40 SNRPA1 SNRPB SNRPD1 SON SPECC1L SPTAN1 SPTBN1 SPTBN2 SRCIN1 SREK1 SRP14 SRP9 SRRM1 SRRM2 SRSF10 SSBP1 SSBP3 SSBP4 ST13 STOM STOML2 STXBP1 SYN2 SYNCRIP SYNM SYT1 SYT11 SYT4 TAB1 TAB2 TAGLN2 TAGLN3 TANC2 TARDBP TBC1D10B TCOF1 TEX10 TFAM THSD7A THY1 TMA16 TMOD2 TMPO TMSB4X TOP1 TPI1 TPM1 TPM2 TPM3 TRA2B TRIM2 TRIM21 TRIM3 TSR1 TUBA1A TUBA4A TUBB TUBB2A TUBB2B TUBB3 TUBB4A TUBB4B TUFM TXN U2SURP UBA1 UCHL1 VANGL2 VASP VAT1 VCP VDAC1 VDAC2 VDAC3 VGF VIM WBP11 WDR1 WDR47 WDR77 XPR1 XRCC5 XRCC6 YWHAB YWHAE YWHAG YWHAH YWHAQ YWHAZ ZC2HC1A ZCCHC17 ZFHX3 ZNF593

Column: mmc10.xlsx-SYNGAP1_wk4_2-Gene
Caption: S2 and S7, Data S5 and S6, and Tables S4, S5, S6, S7, S8, **S9**  Table S9. Interactor and non-interactor genes in the 19 individual IP and the 9 combined datasets, related to Figure 2
Genes (865): ABI1 ABI2 ABLIM1 ABTB3 ACAT2 ACLY ACOT7 ACTA1 ACTB ACTG1 ACTL6B ACTN4 ACTR1A ACTR2 ACTR3 ADD1 ADD2 ADGRL2 AGAP1 AGAP3 AGK AGTPBP1 AKAP12 AKAP17A AKAP9 ALB ALCAM ALDOA ANK2 ANK3 ANXA2 AP2A1 AP2A2 AP2B1 AP2M1 AP2S1 AP3B1 AP3B2 AP3D1 AP3M1 AP3S1 AP3S2 APC2 ARF1 ARGLU1 ARHGAP21 ARHGAP39 ARL14EP ARL6IP4 ARL8B ARPC1A ARPC3 ARPC4 ARVCF ASTN1 ATAT1 ATF7IP ATP1A3 ATP1A4 ATP2B1 ATP5F1A ATP5F1B ATP5F1C ATP5F1D ATP5MF ATP5PO ATP6AP1 ATP6V0A1 ATP6V0D1 ATP6V1A ATP6V1B2 ATP6V1C1 ATP6V1D ATP6V1E1 ATP6V1F ATP6V1G1 ATP6V1G2 ATP6V1H ATXN2L BACC1 BAIAP2 BANF1 BASP1 BCAS2 BCLAF1 BRK1 BRSK1 BTBD1 BTBD2 C12orf57 C19orf53 C1orf35 C2CD2L CACNA2D1 CACNA2D2 CALM1 CAMK2B CAMK2D CAMKV CAMSAP3 CAND1 CAPRIN1 CAPZA1 CAPZA2 CAPZB CARMIL2 CASK CCDC124 CCT2 CCT3 CCT4 CCT5 CCT6A CCT7 CCT8 CD59 CDC42 CDC5L CDH2 CDK11B CDK12 CENPV CEP170 CFL1 CHD4 CHD5 CHERP CHMP1A CHMP2A CHMP3 CHMP4B CHTOP CKAP4 CKAP5 CKB CLASP1 CLASP2 CLIP2 CLK1 CLTA CLTB CLTC CMAS CNKSR2 CNTN1 CNTNAP1 CORO1C CORO2A CORO2B COTL1 CRABP1 CRBN CRIP2 CRMP1 CS CSNK1G1 CSNK1G2 CSNK2A1 CTNNA2 CTNNB1 CTNND1 CTNND2 CTSD CYFIP2 CYLD CYTH2 DAPK1 DARS1 DBN1 DCAF7 DCD DCHS1 DCLK1 DCX DDB1 DDX17 DDX18 DDX23 DDX39B DDX3X DDX41 DDX56 DGKI DHX15 DHX29 DHX30 DHX9 DLAT DLD DLG4 DLG5 DNAJC6 DNAJC9 DPY30 DPYSL2 DPYSL3 DPYSL5 DSP DST DYNC1H1 DYNLL1 DYNLL2 DYNLRB1 DYRK1A DYRK1B EDC4 EDIL3 EEF1A2 EEF1G EEF2 EFHD2 EFTUD2 EIF1AX EIF2S1 EIF2S3 EIF4A2 EIF4A3 ELAVL1 ELAVL2 ELAVL3 ELAVL4 ELOB EMD ENAH ENO1 ENO2 EPB41 EPB41L1 EPB41L3 EPB41L4B EPB41L5 EPHA4 EPHA5 EPN2 EPRS1 ERC1 ERC2 ERH ERLIN2 EVL FAAP100 FABP5 FAM76B FARP1 FASN FAU FBLL1 FBXO41 FGF13 FLG2 FLII FLOT1 FLOT2 FMNL2 FMR1 FRAS1 FRG1 FSCN1 FTSJ3 FXR1 FXR2 FYN FYTTD1 G3BP2 GABARAPL2 GANAB GAP43 GAPDH GAREM2 GDI1 GDI2 GFRA1 GFRA2 GGA3 GNAI1 GNAI2 GNAI3 GNAO1 GNAS GNB1 GNB2 GNL2 GNL3 GOLGA3 GPATCH1 GPATCH8 GPC2 GPHN GPRIN1 GRB2 GRIP1 GSK3B GSTP1 GTF2B GTPBP4 GYG1 GYS1 H1-0 H1-10 H1-2 H1-3 H1-4 H1-5 H2AC4 H2AC7 H2AX H2AZ1 H2BC15 H3-3A H4C1 HDAC2 HK1 HLA-C HNRNPA0 HNRNPA1 HNRNPA2B1 HNRNPA3 HNRNPC HNRNPD HNRNPDL HNRNPF HNRNPH1 HNRNPH2 HNRNPH3 HNRNPK HNRNPL HNRNPM HNRNPR HNRNPU HNRNPUL2 HP1BP3 HSBP1 HSD17B10 HSP90AA1 HSP90AB1 HSP90B1 HSPA12A HSPA4 HSPA5 HSPA8 HSPA9 HSPD1 HSPE1 HSPH1 IDH1 IDH2 IGF2BP1 IGF2BP2 IGF2BP3 IGFBP5 ILF2 ILF3 IMPDH2 INA IQSEC1 ISL1 ISL2 IST1 ITM2C JUP KALRN KARS1 KHDRBS1 KHDRBS2 KIAA1217 KIDINS220 KIF21B KIF2A KIF5C KIRREL3 KPNA3 KPNA6 KPNB1 KPRP KRAS KRT8 L1CAM LACTB LAMTOR1 LAMTOR3 LARP1 LAS1L LDB1 LDHA LDHB LEMD2 LIG3 LLGL1 LLPH LRRC47 LRRC59 LRRFIP2 LSAMP LSM12 LUC7L LUC7L2 LUC7L3 LY6H LZTS1 MACF1 MACROH2A1 MAGOHB MAP1A MAP1B MAP1LC3A MAP1LC3B MAP2 MAP3K7 MAP4 MAP4K4 MAP6 MAP7 MAP7D1 MAPRE1 MAPRE2 MARCKS MARK1 MARK2 MARK3 MATR3 MCF2L2 MDH2 MDK MECP2 MICU1 MICU3 MPG MPRIP MRPL14 MRPL15 MRPL16 MRPL33 MRPL40 MRPL48 MRPS11 MRPS12 MRPS7 MSANTD4 MTCL3 MTFR1L MTRFR MYEF2 MYH10 MYH9 MYL12A MYL6 MYL6B MYO18A MYO1B MYO5A NAT10 NAV1 NAV3 NCAM1 NCKAP1 NCOA5 NCOA7 NEFH NEFL NEFM NES NHSL3 NIFK NMT1 NOL12 NOL6 NOL9 NONO NOP16 NPM1 NRP1 NSD2 NSF NSUN4 NTM NTRK2 NUCLEOLIN NUFIP2 NUP153 OSBPL6 P2RX3 PABPC1 PABPC4 PAFAH1B2 PAFAH1B3 PAG1 PAICS PAK1IP1 PAK5 PALM PARK7 PARP1 PCBP1 PCBP2 PCDH18 PCDH8 PCDHA12 PCDHA4 PCDHB14 PCDHB15 PCDHB2 PCDHGB4 PCDHGB6 PCLO PCM1 PCMT1 PDHA1 PDHB PDIA3 PDZD11 PELP1 PES1 PFN1 PFN2 PGAM1 PGAM5 PGD PGK1 PGM2L1 PHB1 PHB2 PHF6 PHLDB1 PIP4K2A PKM PKP4 PLCB4 PLCD3 PLCXD2 PLD3 PLEC PLEKHA5 PLEKHA6 PLEKHO1 PLPPR3 PLXNA4 PNMA1 PNN POM121C POTEF PPFIA1 PPFIA2 PPFIA3 PPFIBP1 PPIA PPIG PPP1CB PPP1CC PPP1R12A PPP1R9B PPP2R1A PPP2R2A PRCC PRDX1 PRDX2 PRDX3 PRDX5 PRICKLE2 PRKACB PRKAR2A PRKAR2B PRKDC PRKRA PRMT1 PRMT5 PRP4K PRPF19 PRPF3 PRPF31 PRPF4 PRPF6 PRPF8 PRPH PRRC2A PSD PSD2 PSIP1 PTN PTPRD PTPRS PUF60 PUM1 PYGB RAB10 RAB11FIP2 RAB14 RAB1A RAB2A RAB3A RAB3B RAB5B RAB5C RAB6B RAB7A RABL6 RAC1 RAD23A RAI14 RALA RALY RAN RAP1A RAPGEF4 RASAL2 RBBP6 RBFA RBM14 RBM17 RBM25 RBM39 RBMX RFTN1 RHOB RHOC RIMS2 RIMS4 RPA1 RPA2 RPL10 RPL10A RPL11 RPL12 RPL13 RPL13A RPL14 RPL15 RPL17 RPL18 RPL18A RPL19 RPL21 RPL22 RPL23 RPL23A RPL24 RPL26 RPL27A RPL28 RPL29 RPL3 RPL30 RPL31 RPL32 RPL35 RPL36 RPL36A RPL37A RPL38 RPL4 RPL5 RPL6 RPL7 RPL7A RPL7L1 RPL8 RPL9 RPLP0 RPLP1 RPLP2 RPS10 RPS11 RPS12 RPS13 RPS14 RPS15 RPS15A RPS16 RPS17 RPS18 RPS19 RPS2 RPS20 RPS23 RPS24 RPS25 RPS26 RPS27A RPS27L RPS28 RPS29 RPS3 RPS3A RPS4X RPS4Y1 RPS5 RPS6 RPS7 RPS8 RPS9 RPSA RRP12 RSBN1 RSPO2 RTCB RTN1 RTN4 RUFY3 RUVBL1 RUVBL2 S100A8 SAFB SART1 SCAF1 SCRN1 SCYL2 SDCBP SEC13 SEC16A SEC23A SEC24C SELENOH SEMA4C SENP3 SETDB1 SF3A2 SF3A3 SF3B1 SF3B2 SF3B3 SF3B6 SFRP1 SFSWAP SGPL1 SKP1 SLC25A1 SLC25A11 SLC25A13 SLC25A22 SLC25A3 SLC25A4 SLC25A5 SLC25A6 SLC4A8 SLIT1 SLIT2 SLX9 SMNDC1 SMOC2 SMU1 SNAP91 SNCG SNRNP200 SNRNP40 SNRPA1 SNRPB SNRPD2 SNRPD3 SNU13 SON SPATA2 SPECC1L SPTAN1 SPTBN1 SPTBN2 SRCIN1 SREK1 SRP14 SRP9 SRPK2 SRRM1 SRRM2 SRRM4 SRSF11 SRSF3 SRSF7 SSBP1 SSBP3 SSBP4 ST13 STAU2 STMN1 STT3B STXBP1 SUN2 SYN2 SYNCRIP SYNM SYT1 SYT11 TAB1 TAB2 TAF2 TANC2 TBC1D10B TBC1D24 TCOF1 TCP1 TENM1 TEX10 TFAM TFE3 THRAP3 THSD7A TMA16 TMOD2 TMPO TMSB10 TNIK TOP1 TOP2B TPI1 TPM1 TPM3 TRA2A TRA2B TRAF7 TRIM2 TRIM21 TRIM3 TRIM46 TRIO TRIOBP TRMT10C TSR1 TUBA1A TUBA1B TUBB TUBB2A TUBB2B TUBB3 TUBB4A TUBB6 TUFM TXN U2SURP UBA1 UBQLN2 UCHL1 UPF1 UPF2 UTP3 VAMP2 VANGL2 VASP VAT1 VCP VDAC1 VDAC2 VGF VIM VPS4A VTA1 WASF1 WASF3 WBP11 WDR18 WDR47 XPR1 XRCC1 XRCC5 XRCC6 YBX1 YWHAB YWHAE YWHAG YWHAH YWHAQ YWHAZ ZBTB10 ZC2HC1A ZCCHC17 ZCCHC3 ZFHX3 ZNF593 ZNF787

Column: mmc10.xlsx-SYNGAP1_wk7-Gene
Caption: S2 and S7, Data S5 and S6, and Tables S4, S5, S6, S7, S8, **S9**  Table S9. Interactor and non-interactor genes in the 19 individual IP and the 9 combined datasets, related to Figure 2
Genes (558): ABCA13 ACOT7 ACTA1 ACTB ACTBL2 ACTG1 ACTR2 ADD1 ADD2 ADD3 AGAP1 AGAP3 AKAP12 ALB ALDH18A1 ALDOA ANK1 ANK2 ANXA2 AP2A1 AP2A2 AP2B1 AP2M1 AP2S1 AP3B2 AP3D1 AP3M1 AP3S1 ARF1 ARGLU1 ARHGDIA ARPC1A ARPC2 ARPC3 ARVCF ATAT1 ATP1A3 ATP1B1 ATP2B1 ATP2B4 ATP5F1A ATP5F1B ATP5F1C ATP5PO ATP6AP1 ATP6V0A1 ATP6V0C ATP6V0D1 ATP6V1A ATP6V1B2 ATP6V1C1 ATP6V1D ATP6V1E1 ATP6V1F ATP6V1G1 ATP6V1G2 ATP6V1H BAIAP2 BASP1 BRSK1 BTBD2 C12orf57 CACNA2D1 CACNA2D2 CALM1 CALR CAMK2B CAMK2D CAMK2G CAMKV CAMSAP3 CAND1 CANX CAPZA1 CAPZA2 CAPZB CASK CASP14 CCT2 CCT4 CCT7 CCT8 CD59 CDC42 CDC5L CDH2 CENPV CEP170 CFL1 CFL2 CHD3 CHMP1A CHMP2A CHMP4B CKAP4 CKAP5 CKB CLASP1 CLASP2 CLTA CLTC CMAS CNTN1 CNTNAP1 CORO1C CORO2A CORO2B COTL1 CRABP1 CRBN CRIP2 CRMP1 CS CSNK1G1 CTNNA2 CTNNB1 CTNND1 CTNND2 CTTN CYFIP2 DBN1 DCD DCLK1 DCLK2 DCX DDX56 DLAT DLST DNM3 DPYSL2 DPYSL3 DPYSL4 DPYSL5 DSP DSTN DYNC1H1 DYNLL1 EDIL3 EEF2 EFHD2 EHD1 EHD3 EIF2S1 EIF2S2 EIF2S3 ELAVL2 ELAVL3 ELAVL4 ELOF1 ENAH ENO1 ENO2 EPB41 EPB41L1 EPB41L3 EPHA4 EPHA5 ERC1 FABP5 FAM171A2 FARP1 FARSA FASN FAU FBXO41 FGF13 FLG2 FLOT1 FLOT2 FMNL2 FSCN1 FTSJ3 FXR1 FXR2 FYN GAB2 GAP43 GAPDH GDI1 GDI2 GFRA1 GFRA2 GGA3 GNAI1 GNAI3 GNAL GNAO1 GNAQ GNAS GNAZ GNB1 GNB2 GNG2 GNL2 GNL3 GOLGA3 GPHN GPI GPRIN1 GRB2 GRN GSTP1 GTF2B GTPBP4 H1-0 H1-10 H1-3 H1-5 H2AC4 H2AX H2AZ1 H2BC15 H3-3A H4C1 HK1 HLA-A HNRNPA1 HNRNPH1 HNRNPH2 HNRNPK HNRNPM HP1BP3 HSBP1 HSP90AA1 HSP90AB1 HSP90B1 HSPA12A HSPA4 HSPA5 HSPA8 HSPA9 HSPB1 HSPD1 IDH1 IGF2BP1 IGF2BP2 IGF2BP3 IGFBP5 IGLL5 IGLON5 INA ISL1 ITM2C JUP KIDINS220 KIF2A KIF5C KPNB1 KRAS KRT1 KRT10 KRT14 KRT15 KRT16 KRT17 KRT19 KRT2 KRT222 KRT5 KRT6A KRT72 KRT77 KRT8 KRT9 L1CAM LDB1 LDHA LDHB LIN7C LRRC47 LRRC59 LSAMP LUC7L LUC7L2 LUC7L3 LY6H LYNX1 LYPD1 MAP1A MAP1B MAP1LC3A MAP1LC3B MAP2 MAP4 MAP4K4 MAP6 MAP7 MAP7D1 MAPRE2 MAPT MARCKS MARK1 MARK2 MARK3 MATR3 MCF2L2 MDH2 MDK MPG MPRIP MRPL14 MRPL15 MRPL16 MRPL22 MRPL33 MYH10 MYH9 MYL12B MYL6 MYO18A MYO1B MYO5A NAV1 NCAM1 NCAM2 NEFH NEFL NEFM NEGR1 NEMF NES NME1-NME2 NMT1 NOL12 NOP16 NRP1 NSF NSUN4 NTM NUMB NUMBL P2RX3 PAFAH1B1 PAFAH1B3 PAG1 PAICS PALM PARK7 PCBP1 PCDH18 PCDHA7 PCDHB10 PCDHGB4 PCDHGB6 PCMT1 PDHA1 PDHB PES1 PFKL PFKM PFKP PFN1 PFN2 PGAM2 PGAM5 PGK1 PHF6 PKM PLCD3 PLD3 PLEC PLPPR3 PLXNA4 POTEF POTEI PPFIBP1 PPIA PPIG PPP1CC PPP2R1A PRDX1 PRDX2 PRDX3 PRDX5 PRKACB PRKAR2A PRKAR2B PRPH PRPS1 PRSS1 PSMC4 PTN PYGB RAB10 RAB1A RAB2A RAB35 RAB3A RAB3B RAB3C RAB4B RAB6A RAB7A RABL6 RAC1 RALA RAN RAP1GDS1 RBFA RBM39 RCN2 RFTN1 RHOA RHOC RIMS2 RPL10 RPL10A RPL11 RPL12 RPL13 RPL14 RPL17 RPL18 RPL21 RPL22 RPL23 RPL23A RPL24 RPL26 RPL27A RPL28 RPL31 RPL32 RPL35 RPL36A RPL37A RPL38 RPL8 RPL9 RPLP0 RPS10 RPS11 RPS13 RPS14 RPS15 RPS15A RPS16 RPS17 RPS18 RPS19 RPS2 RPS20 RPS23 RPS24 RPS25 RPS26 RPS27A RPS28 RPS29 RPS3 RPS3A RPS4X RPS4Y1 RPS5 RPS6 RPS7 RPS8 RPS9 RPUSD3 RRP12 RTN4 RUFY3 RUVBL1 S100A9 SBSN SCAF4 SCYL2 SDCBP SEC16A SFRP1 SFXN3 SGPL1 SLC25A13 SLC25A3 SLC25A4 SLC25A5 SLC25A6 SLC4A10 SLC4A7 SLC4A8 SLIT1 SLX9 SNAP25 SNAP91 SNCG SON SPTAN1 SPTBN1 SPTBN2 SRCIN1 SREK1 SRP9 SRRM1 SRRM2 SRSF11 SSBP1 STOML2 STX1B STXBP1 SYN3 SYNM SYT1 SYT11 SYT2 SYT7 TBC1D10B TDRD6 TFAM THSD7A THY1 TLN2 TMA16 TMEFF1 TMEM132A TMOD2 TOP1 TPM1 TPM3 TPM4 TRIM2 TRIM21 TRIM3 TSPYL5 TSR1 TUBA1A TUBA4A TUBB TUBB1 TUBB2A TUBB2B TUBB3 TUBB4A TUBB4B TUFM TXN U2SURP UBA1 UCHL1 VASP VAT1 VCP VDAC2 VGF VIM VMA21 WBP11 WDR1 XKR4 XPR1 YWHAB YWHAE YWHAG YWHAH YWHAQ YWHAZ ZC2HC1A ZFHX3 ZNF593

Column: mmc10.xlsx-TCF4_wk1-Gene
Caption: S2 and S7, Data S5 and S6, and Tables S4, S5, S6, S7, S8, **S9**  Table S9. Interactor and non-interactor genes in the 19 individual IP and the 9 combined datasets, related to Figure 2
Genes (445): AGK ALB ALDOA ALPL ALYREF ARF1 ARF4 ARG1 ARGLU1 ARMCX3 ASF1A ASF1B ATAD3A ATP5F1A ATP5F1B ATP5F1C ATP5PD ATP5PO ATXN7L2 ATXN7L3 AZGP1 BASP1 BCKDK BCLAF1 BLMH BTBD10 BUB3 C11orf98 C19orf53 C1QBP C4A CALM1 CALML5 CAPRIN1 CAT CBX3 CCDC137 CCDC59 CCDC8 CCDC86 CCDC88A CCN1 CCN2 CDC42 CDK17 CENPV CEP170 CEP85L CHD4 CHTOP CISD3 CIT CKB CNOT1 CNOT10 CNOT11 CNOT12 CNOT2 CNOT3 CNOT6 CNOT6L CNOT7 CNOT8 CNOT9 CNTN2 COL26A1 COX6C CRABP1 CRIPT CRMP1 CTSD CYB5R3 DACT3 DBT DCAF13 DCC DCLK1 DCX DDX1 DDX17 DDX18 DDX21 DDX28 DDX39B DDX3X DDX5 DDX56 DHX15 DHX30 DHX9 DIMT1 DLST DNAJC9 DNTTIP2 DPM1 DPYSL2 DPYSL3 DPYSL5 DUSP11 DYNLL1 ECM1 EDIL3 EEIG2 EFCAB14 EIF1AX EIF4A1 EIF4A3 EIF5A ELAVL2 ELAVL3 ENY2 EPB41L4B EPB41L5 EPRS1 ERH ERLIN1 ERLIN2 EWSR1 FABP5 FAF1 FARSA FARSB FASN FBL FCF1 FGFBP3 FHL1 FLOT1 FLOT2 FMR1 FTSJ3 FUOM FUS FXR1 FXR2 FYTTD1 G3BP2 GAPDH GATAD2A GATAD2B GGCT GNAI2 GNAI3 GNAO1 GNAS GNB1 GNB2 GNG2 GNL2 GNL3 GNL3L GPATCH2L GPC1 GPC2 GPC4 GPC6 GPRIN3 GSTP1 GTF2I GTPBP4 H1-0 H1-10 H1-2 H1-3 H1-5 H1-6 H2AC7 H2AX H2AZ1 H2BC15 H2BC3 H3-3A H3-7 H3C1 H3C15 H4C1 HADHA HDAC1 HDAC2 HMGB1 HP1BP3 HPX HSD17B12 HSP90B1 HSPA5 ID4 IFFO1 IGF2 IGF2BP1 IGF2BP2 IGF2BP3 IGFBP3 ILF2 ILF3 IMMT INA INPP5E KAT2A KAT2B KCNH2 KCTD20 KHDRBS1 KIF5A KIF5C KIF7 KLF12 KPRP KRAS LCN1 LDHB LIG3 LIN28A LLPH LRRC59 LSAMP LTV1 LUC7L2 LYN LZTS1 MACROH2A1 MAGED2 MAP1B MAP2 MAP3K20 MAP7 MAP7D1 MARCKS MARCKSL1 MARK3 MAST1 MAST2 MBD3 MDK MED19 MINAR1 MPG MTA1 MTA2 MTA3 MTCL2 MYEF2 NACA NAP1L1 NCBP2AS2 NCOA5 NDUFS4 NDUFS5 NEFH NEFL NEFM NES NEUROG2 NFKBIL1 NIFK NOLC1 NOM1 NONO NOP53 NPM1 NTPCR NUCLEOLIN NUSAP1 PABPC1 PABPC4 PARP1 PCMT1 PFN1 PHB1 PHB2 PHC2 PHGDH PIMREG PIP PKM PLCD3 POLDIP3 POM121 POU3F2 PPIA PPIG PPM1D PPM1E PPP1CA PRDX1 PRDX2 PRDX5 PRKCI PRKDC PRPF19 PRPH PRR11 PRR3 PSPC1 PTBP1 PTMS PTN PWP1 RAB10 RAB14 RAB1A RAB6A RAC1 RACK1 RALA RAN RAVER1 RBBP4 RBBP7 RBFA RBIS RBM12B RBM14 RBM28 RBM39 RBM6 RBMX RBMXL1 RCN2 RERE RHOC RIOX1 RNF220 RPS19BP1 RRP1 RRP12 RRP1B RRP36 RRP7A RRS1 RSL24D1 RTCB RTRAF RUNX1T1 S100A9 SAFB SALL1 SALL2 SALL3 SBSN SDAD1 SEC13 SEC16A SELENOH SENP3 SERBP1 SERPINB12 SERPINH1 SESTD1 SF3B3 SFPQ SFRP1 SGF29 SH2B1 SINHCAF SLC25A11 SLC25A4 SLC25A5 SLC25A6 SLTM SLX9 SNRPB SNRPD1 SNRPD2 SNRPD3 SRP14 SRSF3 SRSF7 SSR4 SSRP1 STAU1 SUB1 SUPT16H SUPT20H SUPT3H SUPT7L TADA1 TADA2B TADA3 TAF10 TAF12 TAF15 TAF5L TAF6L TAF9 TAF9B TCOF1 TF TGM3 THRAP3 TJP1 TMA16 TOP1 TOP2A TOP2B TP53INP2 TPI1 TRA2B TRIM28 TRIM71 TRMT112 TRRAP TUFM TXN U2AF1 UBA1 UCHL1 USP22 UTP11 UTP14A UTP3 VCAN VCP VCPIP1 VDAC1 VDAC2 WDR5 XRCC5 XRCC6 YBX1 YBX3 YES1 YWHAB YWHAE YWHAG YWHAH YWHAQ YWHAZ ZBTB10 ZBTB9 ZNF114 ZNF207 ZNF22 ZNF444 ZNF512 ZNF575 ZNF593 ZNF608 ZNF609 ZNF627 ZNF638 ZNF660 ZNF664 ZNF696 ZNF768 ZNF771

Column: mmc10.xlsx-CACNA1C_combined-Gene
Caption: S2 and S7, Data S5 and S6, and Tables S4, S5, S6, S7, S8, **S9**  Table S9. Interactor and non-interactor genes in the 19 individual IP and the 9 combined datasets, related to Figure 2
Genes (1784): A2M AARS1 ABAT ABCA1 ABCA3 ABLIM1 ABLIM2 ACAA1 ACADM ACAT1 ACAT2 ACIN1 ACLY ACO2 ACOT7 ACOT9 ACP1 ACSL3 ACSL4 ACTA1 ACTB ACTBL2 ACTC1 ACTG1 ACTL6B ACTN1 ACTN4 ACTR1A ACTR2 ACTR3 ACVR1B ACVR2A ADAM10 ADAM12 ADAR ADARB1 ADCY8 ADD1 ADD2 ADD3 ADGRL1 ADGRL2 ADGRL3 ADH5 AFAP1 AFDN AFG3L2 AGAP1 AGAP3 AGPS AGTPBP1 AHCY AIM2 AK1 AKAP12 AKAP8L AKAP9 AKR1A1 AKR1B1 AKR1C1 AKR1C2 ALB ALCAM ALDH18A1 ALDH2 ALDH7A1 ALDOA ALDOC ALK ALYREF AMPH ANK1 ANK2 ANK3 ANKFY1 ANO2 ANP32A ANXA1 ANXA2 ANXA5 ANXA6 AP1M1 AP2A1 AP2A2 AP2B1 AP2M1 AP2S1 AP3B1 AP3B2 AP3D1 AP3M1 AP3S1 APLP1 APLP2 APMAP APOA1 APP APRT AQR ARCN1 ARF1 ARF3 ARF4 ARF5 ARF6 ARG1 ARGLU1 ARHGAP21 ARHGDIA ARHGEF12 ARL1 ARL6IP1 ARL6IP4 ARL6IP5 ARL8A ARL8B ARPC1A ARPC2 ARPC3 ARPC4 ARPC5 ARPC5L ARVCF ASIC1 ASNS ASTN1 ATAD3A ATAD3B ATAD3C ATAT1 ATIC ATL1 ATP1A1 ATP1A3 ATP1A4 ATP1B1 ATP1B3 ATP2A2 ATP2B1 ATP2B2 ATP2B3 ATP2B4 ATP2C1 ATP5F1A ATP5F1B ATP5F1C ATP5F1D ATP5ME ATP5MF ATP5MG ATP5PB ATP5PD ATP5PO ATP6V0A1 ATP6V0D1 ATP6V1A ATP6V1B2 ATP6V1D ATP6V1E1 ATP6V1F ATP6V1G2 ATP6V1H ATP8A1 ATP8A2 ATP9A ATRX ATXN10 AUH AURKAIP1 AZGP1 BACC1 BANF1 BASP1 BAZ1B BBX BCAM BCAT1 BCL2L2 BCLAF1 BCR BDNF BIN1 BLMH BMPR2 BPIFA1 BPIFB1 BRD9 BRINP3 BRWD3 BTBD17 BTF3L4 BTK BTN2A1 BUD31 BZW1 C11orf98 C19orf53 C1QBP C1orf35 C2CD2L C3 C4A CACNA1B CACNA2D1 CACNA2D3 CACNB1 CACNB2 CACNB3 CACNB4 CADM1 CADM3 CALM1 CALM2 CALML3 CALML5 CALR CALU CAMK2B CAMK2D CAMK2G CAMKV CAMSAP2 CAMSAP3 CAND1 CANX CAP1 CAPN5 CAPNS1 CAPRIN1 CAPZA1 CAPZA2 CAPZB CASK CASP14 CASP3 CAT CBARP CBX3 CBX5 CCAR2 CCDC124 CCDC6 CCN1 CCNY CCT2 CCT3 CCT4 CCT5 CCT6A CCT7 CCT8 CD200 CD81 CDC42 CDC50A CDC5L CDH2 CDK5RAP2 CDSN CELF5 CELF6 CELSR3 CENPF CENPV CEP128 CEP131 CEP135 CEP170 CEP250 CEP350 CEP43 CEP57 CEP68 CETN2 CFAP410 CFL1 CFL2 CHAMP1 CHD3 CHD4 CHERP CHMP1A CHMP1B CHMP2A CHMP4B CHMP5 CHTOP CIRBP CKAP4 CKAP5 CKB CKMT1A CLASP1 CLASP2 CLIC1 CLIP2 CLSTN3 CLTA CLTB CLTC CMAS CMIP CMPK1 CMSS1 CNDP2 CNN3 CNR1 CNRIP1 CNTF CNTN1 CNTNAP1 CNTNAP5 CNTROB COPA COPB1 COPG1 COPG2 COPS2 COPS4 COPS6 CORO1A CORO1C CORO2A CORO2B CORO7 COTL1 COX4I1 COX5A COX6C CP CPA4 CPE CPEB4 CPNE3 CPSF6 CRABP1 CRABP2 CRACD CRBN CRIP2 CRMP1 CRNKL1 CROCC CS CSNK1D CSNK1E CSNK1G1 CSNK1G2 CSNK1G3 CSNK2A1 CSNK2B CSTA CSTB CTNNA1 CTNNA2 CTNNB1 CTNNBL1 CTNND1 CTNND2 CTSD CTTN CUTA CWC25 CXADR CXXC5 CYB5R3 CYC1 CYCS CYFIP1 CYFIP2 DAAM1 DAPK1 DARS1 DBN1 DBT DCC DCD DCHS1 DCLK1 DCLK2 DCTN1 DCTN2 DCUN1D3 DCX DCXR DDAH1 DDAH2 DDB1 DDOST DDT DDX1 DDX17 DDX18 DDX21 DDX39A DDX39B DDX3X DDX3Y DDX41 DDX5 DDX50 DDX52 DDX56 DECR1 DEFA3 DES DGKI DHCR7 DHRS7 DHX15 DHX29 DHX30 DHX9 DISP2 DLAT DLD DLG5 DLST DMTN DNAH10 DNAH5 DNAJA1 DNAJA2 DNAJC13 DNAJC19 DNAJC6 DNER DNM1 DNM1L DNM2 DNM3 DOCK7 DPY30 DPYSL2 DPYSL3 DPYSL4 DPYSL5 DRC2 DSC1 DSC3 DSG1 DSP DST DSTN DTD1 DYNC1H1 DYNC1I2 DYNC1LI1 DYNC1LI2 DYNLL1 DYNLL2 DYNLRB1 DYNLT1 ECEL1 ECH1 ECHS1 EDC4 EDIL3 EEF1A1 EEF1A2 EEF1B2 EEF1D EEF1G EEF2 EEIG2 EFHD2 EFTUD2 EHD1 EHD3 EIF2S1 EIF2S2 EIF2S3 EIF3D EIF3F EIF4A1 EIF4A2 EIF4A3 EIF5 EIF5A EIF5B ELAVL1 ELAVL2 ELAVL3 ELAVL4 ELOB ELOC ELOF1 EMD ENAH ENO1 ENO2 EPB41 EPB41L1 EPB41L3 EPB41L4B EPB41L5 EPHA3 EPHA4 EPHA5 EPHA6 EPHA7 EPHA8 EPHB1 EPHB2 EPRS1 ERC1 ERC2 ERCC6 ERH ERI1 ERLIN2 ERP29 ERP44 ESD ETFA EWSR1 EZR FABP5 FADS2 FAHD1 FAM171A2 FAM171B FAM76B FARP1 FARSA FARSB FASN FAT1 FAU FBL FBLL1 FBN2 FBXO41 FBXW11 FCF1 FDPS FGF13 FGFBP3 FH FICD FILIP1L FKBP3 FKBP4 FLG FLG2 FLII FLNA FLNC FLOT1 FLOT2 FMNL2 FMR1 FN3K FRG1 FRMD4A FSCN1 FSD1 FTSJ3 FUBP1 FUS FXR1 FXR2 FYN FYTTD1 G3BP2 GAB2 GABARAPL2 GANAB GAP43 GAPDH GAPDHS GDAP1 GDAP1L1 GDI1 GDI2 GFRA1 GGCT GGH GIT1 GLB1 GLIPR2 GLO1 GLOD4 GLRX GLS GLUD1 GLUD2 GLYR1 GNA11 GNA12 GNA13 GNAI1 GNAI2 GNAI3 GNAO1 GNAQ GNAS GNAZ GNB1 GNB2 GNB4 GNG2 GNL2 GNL3 GOLGA3 GOT2 GPATCH1 GPC2 GPHN GPI GPRIN1 GRB2 GRHPR GRID1 GRIP1 GRK6 GRN GRPEL1 GSK3B GSN GSTP1 GTF2B GTF2E2 GTF2I GTPBP1 GTPBP4 H1-0 H1-10 H1-2 H1-3 H1-4 H1-5 H2AC18 H2AC4 H2AC7 H2AX H2AZ1 H2BC11 H2BC12 H2BC15 H2BC3 H3-3A H3-7 H3C1 H3C15 H4C1 HACD3 HADHA HADHB HBA1 HBB HECA HECTD4 HERC2 HIBCH HINT1 HK1 HLA-A HLA-B HLA-C HMGA1 HMGCR HMGCS1 HNRNPA0 HNRNPA1 HNRNPA2B1 HNRNPA3 HNRNPAB HNRNPC HNRNPD HNRNPDL HNRNPF HNRNPH1 HNRNPH2 HNRNPH3 HNRNPK HNRNPL HNRNPM HNRNPR HNRNPU HNRNPUL1 HNRNPUL2 HP HP1BP3 HPX HRAS HRG HRNR HS6ST1 HS6ST2 HSBP1 HSD17B10 HSD17B12 HSD17B4 HSDL1 HSP90AA1 HSP90AB1 HSP90B1 HSPA12A HSPA1A HSPA2 HSPA4 HSPA5 HSPA8 HSPA9 HSPB1 HSPD1 HSPE1 HSPH1 HUWE1 HYOU1 IARS1 ICA1 ICA1L IDH1 IDH2 IFI16 IFNGR1 IGF2BP1 IGF2BP2 IGF2BP3 IGFBP5 IGLL5 IGSF3 IK IL1RAP IL6ST ILF2 ILF3 IMMT IMPDH2 INA INPP5F INS INTS2 IPO5 IQSEC1 ISLR2 IST1 ITFG1 ITGB1 ITM2B ITM2C ITPR3 JAK1 JPH1 JPH3 JPT1 JUP KALRN KCTD10 KCTD16 KCTD8 KHDRBS1 KHDRBS3 KHSRP KIAA1549 KIDINS220 KIF21A KIF21B KIF2A KIF5A KIF5B KIF5C KIRREL3 KLC2 KLF12 KPLCE KPNA1 KPNA2 KPNA4 KPNA5 KPNA6 KPNB1 KPRP KRAS KRT1 KRT10 KRT13 KRT14 KRT16 KRT17 KRT18 KRT19 KRT2 KRT20 KRT222 KRT23 KRT3 KRT33B KRT34 KRT4 KRT5 KRT6A KRT6B KRT6C KRT73 KRT77 KRT78 KRT8 KRT80 KRT83 KRT86 KRT9 KSR2 KTN1 L1CAM LACRT LACTB LAMP1 LAPTM4B LARP1 LASP1 LCN1 LDHA LDHB LDLR LETM1 LGALS7 LGI2 LIFR LIG3 LIMA1 LIN28A LIN7A LINGO1 LLGL1 LLPH LMNB1 LMNB2 LONP1 LONP2 LRBA LRPPRC LRRC47 LRRC59 LRRC8A LRRFIP2 LRRN3 LRSAM1 LSAMP LSM14B LSM2 LSM3 LSM4 LSM6 LSS LTF LUC7L LUC7L2 LUC7L3 LY6H LYAR LYPLA2 LYZ LZTS1 MACF1 MACIR MACROH2A1 MACROH2A2 MAGEH1 MAGOHB MAP1A MAP1B MAP1LC3A MAP1LC3B MAP1S MAP2 MAP2K2 MAP4 MAP4K4 MAP6 MAP7 MAP7D1 MAP9 MAPK8 MAPK8IP3 MAPRE1 MAPRE2 MAPRE3 MAPT MARCKS MARCKSL1 MARK1 MARK2 MARK3 MATN2 MATR3 MAZ MCF2L2 MDH1 MDH2 MDK MEAK7 MECP2 MED12L MEF2C MET METTL17 MFAP1 MFF MGST3 MIB1 MICOS13 MICU1 MICU3 MINAR1 MIPOL1 MMP24 MMS19 MPG MPRIP MRPL14 MRPL15 MRPL16 MRPL22 MRPL30 MRPL33 MRPL34 MRPL46 MRPS11 MRPS12 MRPS15 MSI1 MSI2 MT-CO2 MTCH2 MTCL3 MTFR1L MTPN MTX2 MUC16 MVP MYCBP2 MYEF2 MYH10 MYH11 MYH2 MYH9 MYL12A MYL12B MYL6 MYL6B MYO18A MYO1B MYO1C MYO5A NACA NAGK NAP1L1 NAP1L4 NAPA NAPB NARS1 NASP NAT10 NAV1 NCAM1 NCAM2 NCCRP1 NCKAP1 NCOA5 NCS1 NDRG4 NDUFS7 NECAB2 NECAP1 NEDD4L NEFH NEFL NEFM NEO1 NES NEUROG2 NGFR NIFK NIPSNAP1 NKAP NKTR NLGN2 NLGN4X NME1 NME1-NME2 NMT1 NNT NOL12 NONO NOP16 NOP56 NOP58 NOVA2 NPDC1 NPEPPS NPM1 NPTN NRAS NRP1 NRP2 NRXN2 NSD2 NSDHL NSF NSG1 NSG2 NSUN4 NSUN5 NTM NTRK2 NTRK3 NUCKS1 NUCLEOLIN NUDT16L1 NUDT21 NUMA1 NUMB NUMBL NUP88 NUTF2 OAT ODF2 OGA OGDH OLA1 ONECUT3 OPA1 OSBPL6 OSBPL8 OTUB1 OXCT1 OXNAD1 P2RX3 P4HB PA2G4 PABPC1 PABPC1L2A PABPC4 PAFAH1B1 PAFAH1B2 PAFAH1B3 PAICS PAK1IP1 PAK2 PAK3 PAK5 PALM PALM2AKAP2 PANX1 PAPSS1 PARK7 PARP1 PCBP1 PCBP2 PCDH1 PCDH17 PCDH18 PCDH19 PCDHA1 PCDHA10 PCDHA12 PCDHA2 PCDHA4 PCDHA6 PCDHAC1 PCDHAC2 PCDHB10 PCDHB14 PCDHB15 PCDHB2 PCDHB5 PCDHGA10 PCDHGA3 PCDHGA6 PCDHGB3 PCDHGB4 PCDHGB5 PCDHGB6 PCDHGB7 PCDHGC4 PCLO PCM1 PCMT1 PCNA PCNT PCSK1N PDCD6IP PDE4B PDE4DIP PDHA1 PDHB PDIA3 PDIA6 PDZD11 PEBP1 PELP1 PES1 PFDN5 PFDN6 PFKL PFKM PFKP PFN1 PFN2 PGAM1 PGAM2 PGAM5 PGD PGK1 PGLS PGM2L1 PGRMC1 PHB1 PHB2 PHF5A PHF6 PHGDH PICALM PICK1 PIDD1 PIGR PIN1 PIP PIP4K2A PIP4K2B PIP4P1 PKM PKP1 PLBD2 PLCB1 PLCB3 PLCB4 PLCD3 PLCXD2 PLD3 PLEC PLEKHA5 PLEKHA6 PLEKHO1 PLPPR1 PLPPR3 PLXNA1 PLXNA3 PLXNA4 PNN PODXL2 PON1 POTEF POTEI POTEJ PPA1 PPFIA2 PPIA PPIB PPIG PPIP5K1 PPIP5K2 PPP1CA PPP1CB PPP1CC PPP1R12A PPP1R18 PPP1R7 PPP1R9B PPP2CA PPP2R1A PPP2R2A PPP3CA PPP4R1 PQBP1 PRDX1 PRDX2 PRDX3 PRDX5 PRDX6 PREP PRICKLE2 PRKACA PRKACB PRKAR1A PRKAR2A PRKAR2B PRKCE PRKCI PRKDC PRKG2 PRKRA PRMT1 PRMT5 PRP4K PRPF19 PRPF31 PRPF40A PRPF8 PRPH PRPS1 PRSS1 PRSS23 PSAP PSIP1 PSMA2 PSMA6 PSMA7 PSMB5 PSMB6 PSMC1 PSMC2 PSMC3 PSMC4 PSMC5 PSMC6 PSMD12 PSMD13 PSMD14 PSMD2 PSMD3 PSMD6 PSMD7 PSMD8 PSPC1 PTBP1 PTBP2 PTBP3 PTGES3 PTK7 PTN PTPN1 PTPN13 PTPRA PTPRD PTPRF PTPRG PTPRJ PTPRN PTPRN2 PTPRO PTPRR PTPRS PUF60 PXDN PYGB PYGM RAB10 RAB11B RAB11FIP2 RAB13 RAB14 RAB18 RAB1A RAB1B RAB21 RAB2A RAB2B RAB35 RAB39B RAB3A RAB3B RAB3C RAB3D RAB4A RAB4B RAB5A RAB5B RAB5C RAB6A RAB6B RAB7A RAB8A RABL6 RAC1 RAC3 RACK1 RAI14 RALA RALY RAN RANBP1 RANBP6 RAP1A RAP1B RAP1GDS1 RAP2C RAPGEF4 RARS1 RBBP4 RBBP6 RBFA RBFOX2 RBM14 RBM17 RBM22 RBM23 RBM25 RBM27 RBM28 RBM39 RBM45 RBMS1 RBMX RBMXL1 RBP1 RCN1 RCN2 RDX REEP1 REEP5 REPS1 RET RHOA RHOB RHOC RHOQ RIOK1 RNF130 RNF150 RNPS1 RO60 ROBO1 ROBO2 RP9 RPL10 RPL10A RPL11 RPL12 RPL13 RPL13A RPL14 RPL15 RPL17 RPL18 RPL18A RPL19 RPL21 RPL22 RPL23 RPL23A RPL24 RPL26 RPL27 RPL27A RPL28 RPL29 RPL3 RPL30 RPL31 RPL32 RPL34 RPL35 RPL35A RPL36 RPL36A RPL36AL RPL37A RPL38 RPL39 RPL3L RPL4 RPL5 RPL6 RPL7 RPL7A RPL7L1 RPL8 RPL9 RPLP0 RPLP1 RPLP2 RPN1 RPN2 RPS10 RPS11 RPS12 RPS13 RPS14 RPS15 RPS15A RPS16 RPS17 RPS18 RPS19 RPS2 RPS20 RPS23 RPS24 RPS25 RPS26 RPS27 RPS27A RPS27L RPS28 RPS29 RPS3 RPS3A RPS4X RPS4Y1 RPS5 RPS6 RPS7 RPS8 RPS9 RPSA RPSA2 RRAS2 RRP12 RRS1 RSBN1 RSBN1L RSPO2 RTCB RTN1 RTN3 RTN4 RTRAF RUFY3 RUVBL1 RUVBL2 S100A11 S100A7 S100A8 S100A9 SAFB SAFB2 SAMHD1 SART1 SBF1 SBSN SCAF1 SCAF4 SCCPDH SCN2A SCN3A SCN3B SCN5A SCN8A SCN9A SCRN1 SCUBE1 SCUBE3 SDCBP SEC13 SEC16A SEC22B SEC63 SELENOH SEMA4C SEMA4F SEMG1 SEMG2 SEPTIN11 SEPTIN3 SEPTIN5 SEPTIN6 SEPTIN7 SERBP1 SERPINB12 SERPINB8 SERPINE2 SERPINH1 SESTD1 SET SETSIP SF3A1 SF3A2 SF3A3 SF3B1 SF3B2 SF3B3 SF3B4 SFPQ SFRP1 SFSWAP SFXN1 SFXN3 SGCE SGPL1 SH3BGRL3 SHMT2 SHTN1 SIPA1L2 SKP1 SLC18A3 SLC1A2 SLC22A17 SLC25A1 SLC25A11 SLC25A12 SLC25A13 SLC25A18 SLC25A22 SLC25A3 SLC25A4 SLC25A5 SLC25A6 SLC2A1 SLC2A14 SLC2A3 SLC3A2 SLC43A2 SLC4A10 SLC4A4 SLC4A7 SLC4A8 SLC9A6 SLC9A7 SLIT1 SLIT2 SLITRK1 SLITRK3 SLK SLPI SLX9 SMARCA4 SMARCA5 SMNDC1 SMOC2 SMPD3 SMU1 SNAP25 SNAP91 SNCA SNCB SNCG SNRNP200 SNRNP40 SNRPA1 SNRPB SNRPB2 SNRPD2 SNRPD3 SNRPE SNU13 SNW1 SNX12 SNX3 SOD1 SON SORBS1 SORBS2 SOS1 SPECC1L SPINT2 SPOCK1 SPOCK3 SPON1 SPRR1B SPRY4 SPTAN1 SPTBN1 SPTBN2 SPTBN4 SPTBN5 SRC SRCIN1 SREK1 SRP14 SRP9 SRRM1 SRRM2 SRRT SRSF1 SRSF10 SRSF11 SRSF2 SRSF3 SRSF5 SRSF6 SRSF7 SRSF9 SSB SSBP1 SSBP3 SSRP1 ST13 STAU1 STAU2 STIP1 STMN1 STMN2 STOML2 STRAP STRBP STT3B STUB1 STX12 STX1A STX1B STX7 STXBP1 SUB1 SUCLA2 SUCLG1 SUGP2 SULF2 SUN2 SUPT16H SV2A SVIL SYN1 SYNCRIP SYNE1 SYNE2 SYNGR3 SYNM SYP SYT1 SYT11 SYT13 SYT2 SYT3 SYT4 SYT5 SYT7 TAC1 TAF15 TAF2 TAF3 TAF6 TAGLN2 TAGLN3 TANC2 TAOK1 TAOK2 TARDBP TBC1D10B TBCA TBCB TCOF1 TCP1 TECR TENM1 TENM4 TEX15 TF TFAM TFB1M TFPI2 TFRC TGFBI TGFBR1 TGM3 THBS1 THOC2 THOC3 THOC5 THRAP3 THSD7A THY1 THYN1 TKT TMA16 TMED10 TMED9 TMEFF1 TMEFF2 TMEM132A TMEM132E TMEM200A TMOD1 TMOD2 TMOD3 TMSB10 TMSB4X TNFRSF10B TNFRSF21 TNIK TOLLIP TOMM70 TOP1 TOP2A TOP2B TP53BP1 TPD52L2 TPI1 TPM1 TPM2 TPM3 TPM4 TPT1 TRA2A TRA2B TRAF3 TRAP1 TRIM2 TRIM21 TRIM23 TRIM28 TRIM3 TRIM46 TRIM71 TRIO TRMT10C TRMT61B TRPC5 TSC2 TSLIG3A TSR1 TTN TTR TUBA1A TUBA1B TUBA1C TUBA4A TUBAL3 TUBB TUBB1 TUBB2A TUBB2B TUBB3 TUBB4A TUBB4B TUBB6 TUBG1 TUFM TXN TYRO3 U2AF1 U2AF2 U2SURP UBA1 UBAP2L UBASH3B UBE2N UBE2V1 UBR4 UCHL1 UNC5C UNK UPF3B UQCRC2 UQCRQ USP5 UTP11 UTP14A VAMP2 VANGL2 VAPA VAT1 VAT1L VBP1 VCP VDAC1 VDAC2 VDAC3 VGF VIM VPS35 VPS4A VPS4B VTA1 WARS1 WBP11 WDR1 WDR11 WDR37 WDR47 WDR77 WWP2 XKR4 XPNPEP1 XPR1 XRCC5 XRCC6 YARS1 YBX1 YBX3 YES1 YLPM1 YTHDC1 YWHAB YWHAE YWHAG YWHAH YWHAQ YWHAZ ZC2HC1A ZC3H18 ZCCHC17 ZCCHC3 ZDHHC9 ZFHX3 ZFR ZNF326 ZNF512 ZNF593 ZNF706 ZNF787
